Paper: PMC12073169
Source: Rummagene, which extracts columns of genes from supplementary tables. Genes are given as human symbols even where the study used another organism, and not in the table's order.

Column: nutrients-17-01421.nxml-Table_1-Hub_Genes
Genes (6): ALOX5 CSF1R NR1H4 PCK1 PPARA TGFB2
